Paper: PMC6106749
Source: Rummagene, which extracts columns of genes from supplementary tables. Genes are given as human symbols even where the study used another organism, and not in the table's order.

Column: 13046_2018_Article_867.nxml--Unnamed_0
Caption: in conditioned media after 48 h of single or co-culture as indicated in Table **1**  Cytokine and adipokine levels in conditioned medium of single or co-cultured human preadipocytes and MCF10DCIS.com cellsAdiponectinLeptinAdipsinResistinPAI-1CCL2CRPTGF-β1TGF-β2TGF-β3IL-2IL-4IL-5IL-6IL-10IL-12(p70)IL-13GM-CSFINF-γTNF-αMMP-1MMP-2MMP-3MMP-9MMP-12MMP-13
Genes (14): CCL2 CRP IL10 IL13 IL2 IL4 IL5 IL6 MMP12 MMP13 MMP2 MMP3 MMP9 SERPINE1
